Paper: PMC13571605
Source: Rummagene, which extracts columns of genes from supplementary tables. Genes are given as human symbols even where the study used another organism, and not in the table's order.

Column: peerj-14-21705-s002.xlsx-Supplementary_Table_1-Supplementary_Table_1_Hepatic_candidate_genes_involved_in_bile_acid_and_glycolipid_metabolism
Genes (111): ABCB11, ABCB4, ABCC2, ABCC3, ABCC4, ABCG5, ABCG8, ACACA, ACACB, ACADL, ACAT1, ACOX1, ACOX2, AGPAT2, AKR1D1, AKT2, ALDOB, AMACR, APOA1, APOA2, APOB, APOC2, APOC3, APOE, ATP8B1, CD36, CPT1A, CPT2, CYP27A1, CYP39A1, CYP7A1, CYP7B1, CYP8B1, DGAT1, DGAT2, DHCR24, DHCR7, ELOVL5, ELOVL6, FABP1, FASN, FBP1, FDFT1, FDPS, FGFR4, G6PC1, GPAM, GPAT4, GYS2, HADHA, HADHB, HMGCR, HMGCS1, HSD17B12, HSD17B4, HSD3B7, INSIG1, INSIG2, INSR, IRS1, KLB, LDLR, LIPA, LIPC, LIPE, LPIN1, LPL, LSS, MOGAT1, MVK, NR0B2, NR1H3, NR1H4, PC, PCK1, PCK2, PDPK1, PFKL, PIK3CA, PKLR, PLIN2, PNPLA2, PPARA, PPARG, PPARGC1A, PPP1R3B, RXRA, SCARB1, SCD, SCP2, SLC10A1, SLC27A5, SLC2A1, SLC2A2, SLC51B, SLCO1B3, SOAT1, SOAT2, SORT1, SQLE, SREBF1, SREBF2, SULT2A1, UGT1A1, UGT1A3, UGT2A3, UGT2B10, UGT2B4, UGT2B7, UGT3A1, UGT8
